Paper: PMC12609859
Gene lists read by software from the paper's tables and supplementary files (Rummagene). Names were converted to human gene symbols, whatever the organism studied; row order is not kept.

Column: nutrients-17-03466.nxml-Table_1-Gene_Symbol
Genes (5): BAX, BCL2, CASP3, CASP8, HPRT1
